Paper: PMC9470534 (part 1 of 2)
Gene lists read by software from the paper's tables and supplementary files (Rummagene). Names were converted to human gene symbols, whatever the organism studied; row order is not kept.

Column: 41588_2022_1148_MOESM6_ESM.xlsx-SupplementaryData2_ASD_Rep_DNVs-GeneID; 41588_2022_1148_MOESM6_ESM.xlsx-SupplementaryData2_ASD_Rep_DNVs-HGNC
Caption: that are constrained (defined as ExAC pLI ≥ 0.5 or ranked in the top **2**)  Annotated de novo coding variants identified in the SPARK replication cohort
Genes (261): RDX, MRTFB, CNOT3, NPAS2, NAV3, RFX3, COL4A1, DLG4, RBPJ, NF1, CIC, ZFHX3, KDM6B, SETBP1, SATB2, LIMK1, RALGAPB, MYH10, HNRNPA1, TAOK1, MTMR3, SHANK2, CSMD1, NAA15, REV3L, TBR1, KMT2A, SETD5, DMWD, GRIN3A, PNISR, CLSTN1, TBC1D10B, KMT2C, KIAA1549, SPTBN1, EP300, PRKCG, GRIN1, WDR7, ERBIN, PBX1, PPM1G, PRKAR1B, CORO1C, ECPAS, ZBTB45, TPX2, CHD8, PDCD6IP, RBBP5, PHIP, GRIN2A, TMEM132D, LARP1, DDX4, HSPA4, RNF145, DDX3X, ARID1B, MYH9, CASK, GLG1, PHF3, SPTBN4, DNAJC6, PTEN, DYNC1H1, TNFAIP3, TOP2B, SCN2A, CLCN4, GIGYF1, HDLBP, NSD1, RIF1, FOXP1, ZNF362, GSS, CHD2, KIRREL3, IREB2, MED13L, GRIA2, EHBP1, BMPR1B, LEMD3, HMGCL, NR3C2, SYMPK, DNMT3A, DSCAML1, MACF1, FBN1, GSK3A, TBL1XR1, FBN2, CACNA1E, SCAI, SKI, NAA25, UPF1, LONP1, PHLDB1, DEAF1, PRPF40B, KCNQ3, IQSEC2, DOP1A, FRMD7, SMARCC2, TNRC6B, SLC12A5, ANKRD11, KBTBD2, GAPVD1, MEF2C, MMP14, PTPN6, ASH1L, WDFY3, TNPO3, RORB, BRSK2, SESTD1, MED12L, RAI1, HMCN2, BRD1, ITSN1, GRIN2D, UBR2, AUTS2, RBM4, CELF4, TENM4, EHMT1, GRIN2B, NOP56, PPP2R5D, DSCAM, MARK2, PLEKHA5, UBR1, GLS, RANBP2, LTN1, SRCAP, TAF4, NDST1, PDS5A, TSPOAP1, UBN2, NEMF, MAP3K9, CNNM2, TOPBP1, ARHGEF9, CUL3, PTPRS, PTPRF, KMT5B, CACNA1D, FUBP3, LRP2, PRPF4, APC, HIP1, MYH14, CDH7, AGO3, DDX1, QSER1, TCF4, GABBR2, POGZ, PAPOLG, PCLO, NAV2, LMTK3, MEIS2, IRF2BPL, COL6A1, RELN, TET1, CASKIN1, EBF3, STXBP5L, KPNA3, CBL, ANK2, MAML1, KIF3A, PACS1, CCDC40, BCL11A, SHANK3, SEC24B, SLC6A1, NRXN1, CSDE1, FLT1, KCNB1, YTHDF1, CSNK1E, NKTR, CDK19, TLK2, DEF6, TSC1, SMC3, NFE2L3, ASTN1, HSP90AB1, TSC2, TCF20, ARHGEF18, ZNF423, EIF3G, MICAL3, PHF20, SH3GLB1, VPS35, SCN8A, MECP2, KDM5B, ARHGAP5, SCAF1, PFN2, CAMTA1, ITCH, ZCCHC14, ADNP, JPH3, ATRNL1, PLXNA1, PCDH10, ANK3, ATF7, PLXNC1, SMAD6, ADNP2, HCN1, CEP170, CTCF, MYT1L, HNRNPL, ATP13A3, RBL2, CKAP5, HS6ST3, AP3D1, MYCBP2, TRIP12, SYNGAP1, DLG5, SCN1A, TTYH1, TCERG1, RUSC2, DIP2C

Column: 41588_2022_1148_MOESM6_ESM.xlsx-SupplementaryData2_ASD_Rep_DNVs-HGNCv24
Caption: that are constrained (defined as ExAC pLI ≥ 0.5 or ranked in the top **2**)  Annotated de novo coding variants identified in the SPARK replication cohort
Genes (256): SHANK2, SETD5, RORB, TNPO3, QSER1, EHBP1, HDLBP, TSC1, NF1, CNOT3, MACF1, SMAD6, PRPF40B, DEAF1, ERBIN, BMPR1B, MRTFB, GABBR2, KCNB1, DSCAML1, CLCN4, AGO3, KBTBD2, PACS1, GLG1, HSPA4, COL4A1, MYCBP2, TTYH1, FBN1, ITCH, PRPF4, CNNM2, MYT1L, NR3C2, FBN2, CACNA1E, LMTK3, CUL3, NAV3, MYH14, GRIN2B, SYMPK, TBL1XR1, LEMD3, TET1, BRD1, SESTD1, KIAA1549, TSPOAP1, GRIN1, FUBP3, PRKCG, PTPRS, PHF20, APC, ARID1B, POGZ, NEMF, NSD1, BRSK2, SKI, DYNC1H1, EHMT1, HMGCL, TOP2B, ATRNL1, PRKAR1B, TPX2, SCN2A, FLT1, TSC2, GLS, KMT2A, HNRNPL, PDCD6IP, ASTN1, SCN8A, MARK2, CTCF, DSCAM, EP300, REV3L, NFE2L3, ZNF362, RIF1, TBC1D10B, LIMK1, RBL2, UBN2, HIP1, CDK19, ATF7, CBL, ARHGEF9, PDS5A, LARP1, DDX4, PHIP, SCAF1, MMP14, NKTR, WDFY3, PTEN, TBR1, CAMTA1, RNF145, CELF4, KIRREL3, ZFHX3, SHANK3, PLXNC1, TNFAIP3, DNMT3A, COL6A1, CIC, CSMD1, DDX1, CCDC40, EBF3, CORO1C, CLSTN1, JPH3, DIP2C, SATB2, LTN1, FOXP1, SLC12A5, AUTS2, CASK, MICAL3, CSDE1, TMEM132D, HSP90AB1, PHF3, ANK2, DLG5, CACNA1D, KDM5B, YTHDF1, SCAI, PBX1, EIF3G, HS6ST3, LONP1, TAF4, RFX3, TAOK1, AP3D1, TCF20, PLEKHA5, NAA25, DEF6, DOP1A, HCN1, RALGAPB, TCF4, ZBTB45, KMT5B, UBR1, MED13L, PCDH10, MAML1, SLC6A1, ZNF423, NOP56, ANKRD11, ADNP, PAPOLG, SMARCC2, SMC3, PFN2, KPNA3, SETBP1, PHLDB1, DLG4, CHD8, KCNQ3, TLK2, STXBP5L, WDR7, NAV2, RANBP2, CSNK1E, GRIN3A, PPP2R5D, PCLO, PTPRF, MEF2C, ECPAS, ASH1L, CASKIN1, CDH7, GRIA2, GAPVD1, GRIN2D, TOPBP1, MAP3K9, NRXN1, IRF2BPL, IREB2, TCERG1, ITSN1, TENM4, RELN, MYH9, NAA15, CEP170, DNAJC6, MEIS2, FRMD7, SPTBN4, MED12L, SPTBN1, SEC24B, KDM6B, PPM1G, UPF1, MECP2, SYNGAP1, VPS35, NPAS2, UBR2, MYH10, PNISR, LRP2, RBBP5, BCL11A, RUSC2, SRCAP, TRIP12, IQSEC2, DMWD, KIF3A, ANK3, GSS, PLXNA1, ARHGEF18, RAI1, ADNP2, KMT2C, GSK3A, TNRC6B, DDX3X, GIGYF1, RBPJ, RDX, NDST1, MTMR3, CKAP5, GRIN2A, PTPN6, SCN1A, ZCCHC14, ATP13A3, ARHGAP5

Column: 41588_2022_1148_MOESM4_ESM.xlsx-Table_S2-Unnamed_1
Caption: We aggregated exome or whole genome sequencing (WGS) data of 35,**1**  Supplementary Tables S1–S19
Genes (616): RPS23, GRIA4, KDM1A, PHOX2B, CDK13, PRR12, NIPBL, PACS1, OFD1, FBXW11, SCN3A, AHDC1, PURA, ACTB, MIB1, TRIO, SYT1, SLC9A9, PAK3, ALG13, RRAS, PPP2CA, SHH, RAC3, ZC4H2, GRIA2, CAMTA1, DEAF1, THRA, SMARCA4, ATP6AP2, NTRK2, DHX16, NRXN2, MAPK8IP3, NFIB, ZEB2, MSL2, SMARCD1, HNRNPD, ZDHHC9, SCN1B, ACSL4, PAX5, CBL, TRPM3, CHD7, SMARCC2, KCNC3, EMX2, ATP6V0A1, CDH2, KMT2E, CAPRIN1, SCN8A, ANK3, KCNC1, ASH1L, YWHAG, BRWD3, CDH15, TBL1XR1, SETBP1, RALA, RAI1, KCNA2, ZNF292, TCF4, ZNF599, HNRNPH2, CDON, MTF1, SYNCRIP, SIM1, NOVA2, DCX, ARID1B, IFIH1, NR3C2, MAF, UBE3A, GRIA3, GNAO1, BMP2, KCNMA1, KAT6B, AFF4, MBD5, WDR45, ZMYND11, KCNK4, GRIN2D, ZFHX4, CNOT3, MED13L, HCFC1, SLC6A8, TIMM8A, KMT2C, ZDHHC15, ERMARD, FZD5, NLGN3, CLTC, RARB, MAST1, PQBP1, WAC, NBEA, CACNA1A, KMT2B, PBX1, KCNN3, FAM111A, MYT1L, CDC42, PAK1, RPS6KA3, PHIP, RIMS1, TUBB2B, AFF2, ARHGEF6, COL4A2, DDX3X, SRPX2, KCNH1, CACNA1G, NEXMIF, KDM6A, THAP1, FRMPD4, BRD4, EEF2, BAZ2B, STAG1, KIF5C, PCDH19, WDFY3, KIF11, SIN3A, FLNA, HPD, TSC1, ZMYM6, SHANK1, MAGT1, ALDH18A1, KCNT2, H1-4, ARID2, EPHB4, MAPK10, SPTBN2, PPP2R5D, DHDDS, CDK8, PHF6, NPM1, RORA, SON, RNF13, BCL11B, SET, HRAS, PDCD10, CUL4B, STAG2, SHOC2, IRF2BPL, NONO, NR1I3, RAF1, KRAS, AP1S2, U2AF2, ROR2, SMARCA2, SUZ12, OCRL, GCH1, RERE, TWIST1, KDM3B, PDGFRB, SOS2, PUF60, HCN1, SLC1A2, DNM1, FBXO11, RORB, TBR1, EHMT1, DKC1, DLL1, TET3, CHD2, DYNC1H1, TUBA1A, PPP3CA, ATP7A, FRMD7, WDR37, SLC35A2, KIF2A, SLC2A1, HDAC8, KITLG, QKI, SRSF1, SIX3, DPF2, H4C11, GLI3, GLI2, L1CAM, HUWE1, RAB39B, RYR3, KIDINS220, CDK16, KCND3, GNB1, KCNQ2, CIC, FOXP2, VCP, SRRM2, ZBTB20, ARX, DMD, TUBB3, CSNK2A1, TUBG1, GDI1, HESX1, MECP2, GRIN1, UPF3B, VIP, EZH2, OPHN1, TAOK1, ATRX, NDP, WASF1, GIGYF1, FOXG1, PPP1CB, SLC16A2, EIF5A, SNX3, MID1, NUS1, HNRNPU, MAGI2, H2AC6, CHD4, CTNNB1, ARHGAP35, PHF21A, PRRT2, GABRB2, MED12, CACNA1C, MYCN, OTX2, RNF113A, MAGEL2, ZMIZ1, SOX4, COL4A1, KAT6A, KCNT1, EFTUD2, SPAST, RRAS2, ZIC1, CCND2, TANC2, RAC1, KDM6B, ZNF713, MAP2K2, FGF12, MEIS2, SETD1B, DIP2B, NSD1, OGT, ABCD1, AP2S1, SATB2, BCAP31, ARSL, CACNA1E, PIK3R2, RALGAPB, UBE2A, UBN2, RBM10, MED13, ZNF711, CUX2, TBX1, HNRNPR, NF1, KCNJ6, GRIN2A, SRP54, FMR1, GABBR2, PDHA1, NDUFA1, THOC2, PHF12, ATAD3A, BCORL1, SKI, COL6A1, LAS1L, BPIFB6, SPEN, SLC9A6, RAB11A, NAA15, LZTR1, CACNA1H, ADNP, LGI1, ARID1A, RANBP2, SETD5, WDR26, P4HB, CHD8, TSHZ3, AFF3, NLGN4X, KMT2A, EBF3, KIF1A, EED, HPRT1, CTCF, TCF7L2, LEMD2, RIT1, POGZ, ADCY5, AUTS2, PTDSS1, BHLHA9, GNAS, DYRK1A, DNM1L, SAMD9L, EDAR, PAX6, BRPF1, PTCHD1, DLL4, POU3F3, MAOA, ZBTB18, GATAD2B, SNRPB, MACF1, CCNK, CHD3, QRICH1, NFIX, ODC1, TUBB, SMC3, UBTF, SHANK2, PTPN11, EBP, TINF2, TAF1, DHX30, SOX2, GSPT2, SIK1, NFIA, SMC1A, BRSK2, MTOR, OTC, KCNH5, TUBB2A, IGBP1, PGK1, ZFHX3, NR2F1, CDC42BPB, CACNB4, RFX3, MYH10, DDX6, ZMYM2, PACS2, TRAF7, AFG3L2, EPB41L1, GPC4, NKX2-1, ACTL6B, FTSJ1, PPP2R1A, FBN1, ANKRD11, SOS1, GMNN, CCDC22, TSC2, USP7, NCOR1, CDKL5, RAB11B, RAB14, CASK, RAD51, CNOT1, HSD17B10, NRAS, CHAMP1, KANSL1, MSL3, ACTG1, ANK2, POLR2A, LRP2, CSNK1G1, GJC2, CD96, STXBP1, OTUD7A, GNAI1, SYP, ZNF462, AR, MORC2, TWIST2, EMC1, TLK2, WNT4, PHACTR1, KLF8, SCN1A, CERT1, GABRG2, DNAAF6, KLHL15, ZNF148, PTEN, PSMC5, CSNK2B, CTBP1, HECW2, CLIC2, SPTAN1, KCNJ8, BPTF, TRRAP, CLCN4, SOX5, GABRA1, SATB1, NAA10, DNMT3A, SOX3, GRIN2B, MAB21L2, CNKSR2, FBXO25, NALCN, ZIC2, DSCAM, ABCB7, EEF1A2, PRPF8, STX1B, CACNA1D, IL1RAPL1, DLG3, SCN2A, PAX8, TMEM63A, TRIP12, ITPR1, ATP6V1B2, CAMK2B, RAD21, GRID2, SMARCE1, KCNB1, AGTR2, UPF1, KDM5C, KCNJ11, SMARCB1, TSPAN7, SHANK3, POLA1, HIVEP2, PAFAH1B1, CREBBP, CHRNB2, YY1, SLC25A4, SRGAP3, HDAC4, USP9X, KMT2D, ASXL1, MEF2C, CAMK2A, EIF2S3, MAP2K1, SETD1A, ARF1, TAFAZZIN, RPL11, KIF4A, BCL11A, ASXL2, GIGYF2, CHRNA2, PHF3, DPYSL5, PTCH1, ATP1A1, NSD2, PCBP2, KRIT1, EP300, AGO1, NACC1, PHF8, SYN1, ADAR, DEPDC5, NEDD4L, AP2M1, NRXN1, HNRNPK, SETD2, YAP1, MN1, NKAP, RHOBTB2, CHRNA4, KCNQ5, CSDE1, PDE10A, HK1, KCNQ3, FOXP1, DDX23, HMGB3, LAGE3, SOX11, GNB2, SNAP25, ARHGEF9, TUBB4A, FBXW7, PIGA, H4C3, ATP1A3, GABRB3, DMPK, TM4SF20, SRCAP, SPTBN1, TGIF1, SMS, ANKH, NLGN2, RLIM, SYNGAP1, TBX18, GFAP, BRAF, VAMP2, FOXP3, KDM5B, SCRIB, CASZ1, PPM1D, PSMD12, TCF20, ARCN1, CUL3, PLP1, AIFM1, SLC6A1, KMT5B, FOXJ1, NCKAP1, PPP1R12A, IDS, NR4A2, PIGU, FGFR1, PRKD1, KCNK3, ATN1, IQSEC2, KIRREL3, NRXN3, ASXL3, DLG4

Column: 41588_2022_1148_MOESM4_ESM.xlsx-Table_S2-Unnamed_2
Caption: We aggregated exome or whole genome sequencing (WGS) data of 35,**1**  Supplementary Tables S1–S19
Genes (617): SLC1A2, CAMTA1, ALG13, KCNQ3, MACF1, FGF12, ADAR, KMT2A, SYNCRIP, SETD1B, TGIF1, VIP, HSD17B10, GMNN, PSMD12, POLR2A, HUWE1, DMD, DLL4, KCNT2, AP2S1, SYN1, KCND3, CDK13, DSCAM, RAC3, RAD21, USP7, NAA10, MAPK8IP3, KCNQ5, CNKSR2, STAG1, HMGB3, PTDSS1, RNF113A, CAPRIN1, IRF2BPL, CDKL5, H1-4, RAF1, NR4A2, H4C3, GNAI1, ACTB, KMT2C, RAB11A, SKI, NR1I3, RIT1, OGT, THOC2, GLI3, RPL11, ODC1, ZBTB20, SLC35A2, OTUD7A, HECW2, MAGEL2, PDHA1, CDC42, ACTL6B, P4HB, BRD4, ASXL3, GABRA1, FOXP3, LRP2, GABBR2, AP2M1, ZNF711, NLGN3, CLTC, EEF2, SCN3A, ATP6V0A1, EIF2S3, TUBB, SUZ12, TRRAP, SLC6A8, MAGT1, RNF13, ASXL1, SHOC2, HNRNPD, TUBB3, CHAMP1, GRIN2A, BMP2, CACNA1A, TUBB4A, MED13, ZIC1, KCNH1, CHD8, PPP2R5D, MSL3, PPP2R1A, TBL1XR1, PRRT2, NUS1, U2AF2, DNAAF6, KCNC1, SETBP1, BRWD3, IL1RAPL1, SET, GFAP, TCF7L2, KIF2A, IFIH1, H4C11, NSD2, CHD3, AGO1, RLIM, SLC25A4, ACTG1, DDX3X, LGI1, SOX2, KIDINS220, GPC4, CACNB4, STAG2, RHOBTB2, SIN3A, CSNK1G1, KRIT1, DYRK1A, CSNK2B, TWIST2, EED, BCL11B, SCRIB, CCDC22, GABRG2, ASH1L, NDUFA1, DNMT3A, GNAS, ARF1, TANC2, KITLG, CASZ1, PAK3, FBXO25, BRSK2, AP1S2, AGTR2, CNOT3, KCNJ6, STXBP1, CDON, MYH10, FOXP2, UPF1, USP9X, TET3, SOX3, SMARCD1, EEF1A2, NLGN2, GRIN1, KMT2D, NEXMIF, CHRNB2, SATB2, DNM1L, NPM1, THRA, KLHL15, PSMC5, TSPAN7, HRAS, PACS1, KCNK4, ATP6AP2, KIF1A, IGBP1, CCNK, SETD5, VCP, CREBBP, ZEB2, SHH, RPS23, SRGAP3, SETD1A, MAP2K2, ZNF713, KIF5C, GRIA3, HPRT1, SCN1A, RAB39B, CLCN4, PPP3CA, MBD5, UBE2A, TAOK1, DYNC1H1, WDR26, GATAD2B, SETD2, GABRB2, ZNF292, PDCD10, PTCHD1, THAP1, HIVEP2, QKI, UBTF, NDP, CAMK2A, NFIB, WDR37, DLL1, GNB2, RBM10, PUF60, CLIC2, GABRB3, NCKAP1, KDM3B, TSC1, MID1, ATP6V1B2, CHD7, TM4SF20, SPAST, L1CAM, HCN1, COL4A2, CUL4B, EZH2, DHX30, POU3F3, MYT1L, ARHGEF9, MORC2, DHX16, GNB1, KCNK3, LEMD2, AHDC1, SLC9A6, PDE10A, MED12, AFG3L2, TBR1, ZDHHC9, MECP2, EMC1, NFIX, CUL3, DKC1, ATAD3A, ZNF148, RRAS, MED13L, KIF4A, HESX1, BAZ2B, DLG4, CDK8, OTC, ATP1A3, ZFHX3, KAT6B, WDFY3, MAOA, ZMYM6, SMARCA4, ZMIZ1, ITPR1, RORA, ABCB7, SNX3, ZIC2, FAM111A, CHRNA4, MEIS2, QRICH1, NSD1, SMARCB1, KCNA2, EDAR, FBXO11, NCOR1, RAD51, ARID2, SYT1, CERT1, SPTAN1, YAP1, POGZ, HNRNPU, UPF3B, SPTBN2, PLP1, AFF3, HCFC1, UBN2, SIM1, NALCN, PURA, ACSL4, DHDDS, CACNA1C, DNM1, POLA1, RIMS1, FLNA, SRPX2, KIF11, CASK, GSPT2, RFX3, AR, EPHB4, TRAF7, SHANK2, FBXW11, KCNC3, PRR12, H2AC6, BPIFB6, NAA15, PAX6, ARX, ROR2, EPB41L1, SNAP25, ZMYND11, SLC9A9, DIP2B, PHF8, NBEA, PPP1R12A, SAMD9L, DEAF1, OTX2, SRRM2, DEPDC5, PTEN, SRSF1, CDH2, GIGYF1, COL6A1, STX1B, EBF3, PHF21A, CTCF, SCN2A, TINF2, ARID1B, HDAC4, BCL11A, BHLHA9, EFTUD2, CSDE1, GJC2, CDH15, NACC1, TSHZ3, NKX2-1, DCX, PHACTR1, MN1, FOXG1, ANKRD11, HPD, RARB, PAX5, FBXW7, CACNA1G, OPHN1, PAK1, ADNP, CHD4, TRIP12, RAB11B, PRPF8, SOS2, SIK1, CDC42BPB, ZFHX4, RAI1, HNRNPR, ARHGAP35, SOS1, NKAP, TRIO, SCN8A, GIGYF2, TUBB2B, KCNB1, GRIN2B, CHRNA2, BPTF, NR3C2, DDX6, KANSL1, EIF5A, TLK2, PCGF2, SMC3, NRXN3, ZDHHC15, RALA, TUBG1, GRID2, PDGFRB, KAT6A, PAFAH1B1, FGFR1, ALDH18A1, ATN1, ZC4H2, TCF20, NR2F1, ZBTB18, BRPF1, BRAF, FOXJ1, CACNA1E, NRXN2, PHF6, KCNQ2, MTF1, TUBB2A, PPM1D, DPF2, KIRREL3, ARID1A, YY1, MSL2, GRIN2D, AUTS2, CUX2, CBL, MIB1, TCF4, NRXN1, NLGN4X, GCH1, SHANK3, FTSJ1, TSC2, OCRL, TMEM63A, EP300, MAPK10, MAP2K1, MAGI2, PAX8, HDAC8, KCNJ11, IDS, UBE3A, ZMYM2, SON, MAST1, FOXP1, SMARCC2, DPYSL5, CIC, PCBP2, KCNT1, DLG3, HK1, DDX23, EHMT1, CHD2, SRP54, CTNNB1, FMR1, KCNJ8, NOVA2, TWIST1, KDM5C, YWHAG, SIX3, RERE, AFF4, KDM5B, LAS1L, PRKD1, HNRNPK, DMPK, PHF12, ATP1A1, PIGA, SYP, GNAO1, ANK2, ATP7A, PCDH19, SPTBN1, CCND2, PTPN11, KMT2E, PTCH1, CNOT1, KCNMA1, GRIA2, NONO, PIGU, KCNH5, PIK3R2, KDM6A, RORB, SLC6A1, SPEN, KMT5B, ATRX, PHF3, SCN1B, GDI1, VAMP2, KMT2B, SOX4, WNT4, EBP, CACNA1D, EMX2, BCORL1, SMARCA2, ZNF462, ARSL, LZTR1, KRAS, MEF2C, SNRPB, MTOR, IQSEC2, PPP2CA, CACNA1H, WAC, SYNGAP1, TBX1, FZD5, SRCAP, SMC1A, SOX5, MAB21L2, AIFM1, SMS, SLC16A2, MYCN, SLC2A1, KDM1A, SMARCE1, CD96, BCAP31, NF1, SHANK1, KCNN3, ZNF599, PHIP, ARCN1, GRIA4, FBN1, CSNK2A1, AFF2, COL4A1, OFD1, NIPBL, ANK3, PBX1, TAF1, FRMD7, TIMM8A, SATB1, PQBP1, PHOX2B, RAB14, USP27X, NRAS, NTRK2, ARHGEF6, GLI2, SOX11, ABCD1, ADCY5, WDR45, LAGE3, TBX18, PGK1, RAC1, FRMPD4, MAF, TRPM3, ASXL2, RPS6KA3, ERMARD, RANBP2, WASF1, CAMK2B, RALGAPB, CTBP1, TUBA1A, ANKH, NEDD4L, RRAS2, KDM6B, HNRNPH2, CDK16, RYR3, NFIA, KLF8, PACS2, PPP1CB

Column: 41588_2022_1148_MOESM4_ESM.xlsx-Table_S3-Unnamed_2
Caption: We aggregated exome or whole genome sequencing (WGS) data of 35,**1**  Supplementary Tables S1–S19
Genes (160): TSC2, MYH14, PSMD12, EBAG9, CSNK2B, SEC61A1, ZNF71, TNPO3, ANKRD11, GIGYF1, TPK1, PTEN, SETBP1, NFE2L3, KCNB1, KMT2C, CAPRIN1, CNOT3, TCF7L2, NF1, CELF4, KDM5B, SETD5, PCDH19, FOXG1, CACNA1D, PBX1, CLCN4, NR3C2, KIRREL3, MEIS2, RALGAPB, SYNGAP1, LMTK3, ARHGEF18, HNRNPUL2, GRIA2, EIF3G, NRXN1, GRIN2B, SKI, CASK, SMARCC2, H1-4, SYNCRIP, SCN2A, PAPOLG, MBD5, PAX5, HMGCL, TCF4, CASZ1, TGM1, DYNC1H1, EBF3, TBL1XR1, KMT2A, TBR1, FXYD5, GABRA1, MECP2, ZBTB45, FBN1, MEF2C, AUTS2, FUBP3, POGZ, STXBP1, PHF21A, TCF20, CTCF, DNMT3A, PRKAR1B, CUL3, MSL3, MED13L, TAF6, CHD8, PPP2R5D, GSS, DDX3X, RBBP5, EHMT1, BRSK2, CBL, DEAF1, LEMD3, ASH1L, HNRNPD, RFX3, KDM6B, ASXL3, FRMD7, KIAA1958, MIMS1, SLX4, ADNP, UPF3B, MED13, SATB2, DMWD, PFN2, ARHGEF9, IQSEC2, JPH3, SRPRA, TRIP12, ECPAS, CTNNB1, WAC, KMT5B, CASKIN1, IRF2BPL, EP300, SLC6A1, SMAD6, UBN2, CDH7, ANK2, FOXP1, KLHL36, NUDCD2, TLK2, KCNQ2, KDM6A, HIVEP1, ARID1B, TOP2B, SLC25A6, RERE, GABBR2, TAOK1, CCDC40, CSDE1, DSCAM, PHIP, GRIN1, RORB, KCNQ3, BCL11A, NAA15, HMCN2, TAF4, DYRK1A, SCN1A, TSC1, SHANK3, CHD2, SPRY2, SRCAP, WDFY3, PHF3, DLG4, MARK2, LRP10, RAI1, SHANK2, MYT1L, TMC4, UBB

Column: 41588_2022_1148_MOESM4_ESM.xlsx-Table_S7-Unnamed_2
Caption: We aggregated exome or whole genome sequencing (WGS) data of 35,**1**  Supplementary Tables S1–S19
Genes (403): PARP6, CHD5, TPX2, N4BP1, BRSK2, EBF3, AHCYL1, CLCN4, NAV3, ZNF423, KCNB1, TSC1, RALGAPB, DBN1, CASC3, SCN2A, MED13L, PCDH10, RNF144A, TET1, HNRNPUL2, HNRNPA1, MYO6, RAB11FIP4, CAPRIN1, KCNQ3, EIF4ENIF1, FOXP1, RUSC1, VPS54, COL6A1, FLT1, KLHL36, LRP10, NF1, CACNA1E, UBR2, KDM6B, FAF2, IRF2BPL, MECP2, SLC30A1, DHX9, SYNGAP1, ARHGAP31, DEAF1, DMWD, SMARCC1, ECPAS, PHF21A, MYT1L, GIGYF1, NDST1, ATF7IP, CCDC40, CSMD1, SLC25A6, TSPOAP1, MYH9, CNNM2, ITCH, DNMT3A, GPCPD1, KMT2A, NOP56, PHF3, TBL1XR1, POGZ, TOPBP1, DSCAML1, IQSEC2, ASTN1, SETBP1, RDX, NEMF, PHIP, SNAP91, KPNA3, CELF4, SCAI, SEL1L, PIM3, SEPTIN11, SYMPK, TCF7L2, RORB, SRGAP3, HMGCL, PAX5, ARHGEF9, NSD1, PTPRS, GOLGA3, ERBIN, CSDE1, TTYH1, TENM4, WAC, PHF20, BCL11A, DNAJC14, SHISA6, PPM1E, ZNF292, KAT7, FBN2, SLC12A5, CHD8, RAB30, NUDCD2, FAXC, SUFU, KDM5B, GRIN3A, LARP1, RBM4, RUSC2, SLC6A1, KBTBD2, CASK, IGSF1, RNF145, LIMK1, ANK3, ZNF71, UBN2, NFE2L3, NFATC2, DEF6, SATB2, LONP1, HDLBP, HSP90AB1, ZNF362, CSNK1E, CBX8, SCN1A, CORO1C, TRIP12, SH3GLB1, SPRY2, PAXIP1, HNRNPD, FBN1, CLSTN1, TAOK1, PDCD6IP, ASXL3, HIP1, PPP2R1A, MRTFB, SRPRA, PPME1, RIF1, RANBP2, GRIN2D, FUBP3, ITSN1, PSMD12, FOXG1, TSC2, PTPRF, PAPOLG, MAP3K9, PDS5A, FHIP2A, TAF4, KIRREL3, TCF20, UBB, PPM1G, BRD2, TGFB2, LRP12, RBPJ, AGO3, TGM1, HIVEP1, DDX3X, KMT2C, PRPF40B, SCN8A, ZBTB1, BMPR1B, ANKRD11, PRKAR1B, FXYD5, GRIN2A, RAI1, RERE, INTS6, NPAS2, PFN2, RABEP1, SIPA1L2, SLX4, BZW1, STT3B, DOP1A, MYH14, ASH1L, ANK2, KDM6A, LTN1, OSBP, RNF17, ZCCHC14, CAMTA2, TNPO3, NAV2, CSNK2B, DLG4, PLXNA1, CSNK1D, GRIN1, PRPF4, TBC1D10B, TBR1, SCAF1, DYNC1H1, SOS2, HMCN2, SKI, CDK19, EIF3G, PACS1, TNFAIP3, ATRNL1, ATP13A3, GAPVD1, RANBP3, ERC2, SEC61A1, GABRA1, PDZD8, MTMR3, PRKCG, CYLD, DLG5, CTNNB1, WDFY3, KCNQ2, GABBR2, PPP2R5D, FRMD7, PTPN6, HECTD1, SMAD6, APLP2, GSS, MED12L, EHBP1, MAML1, DDX4, KIF1B, KAT2B, PACSIN1, EIF3L, KIAA1549, TMEM132D, STXBP1, ANP32A, DHX40, CSNK1G3, RELN, MEF2C, CKAP5, TPK1, UPF1, MYH10, RFX3, HMBOX1, PCDH7, SHANK3, ZFHX3, KIAA1958, ADNP, ARHGEF18, KLHL9, EHMT1, DDX46, IREB2, CASKIN1, PCLO, PCDH19, MYCBP2, SMARCC2, COL4A1, AP3D1, PRKG1, AUTS2, TPP2, TCERG1, XPO5, ATAD5, SPTBN1, EP300, NAA25, NKTR, DSCAM, ARID1B, VPS35, UPF3B, YTHDF1, HIF1A, STXBP5L, CBL, MEIS2, SYNCRIP, SHANK2, TLK2, SP1, TRAPPC8, MMP24, CASZ1, GRIA2, TNRC6B, TAF6, KIF3A, ATL1, MACF1, GLS, BRAF, DDX1, TAF5, PHLDB1, PBX1, ONECUT2, GRM7, CIC, NUP85, DNAJC6, CACNA1D, ZBTB45, TMC4, DIP2C, ARHGAP5, CNOT3, RBL2, TEX10, PLEKHA5, NRXN1, ADNP2, LEMD3, PTPN4, CTCF, HSPA4, ZFPM2, LRP2, EBAG9, RBBP5, NR3C2, CEP170, PNISR, QSER1, OPA1, SRCAP, FRMD4B, SMC3, MBD5, SESTD1, CHD2, MMP14, TCF4, MED13, MICAL3, GRIN2B, APC, TOP2B, REV3L, NFE2L1, BRD1, WDR7, CUL3, MSL3, UBR1, DYNC1LI1, LMTK3, KMT5B, FAM169A, MARK2, JPH3, PLXNC1, MIMS1, HCN1, CAMTA1, EPHA4, SETD5, PHC1, HNRNPL, ZNF407, NAA15, GLG1, ATF7, HS6ST3, PTEN, HMGCR, CDH7, DYRK1A, CCNK, SPTBN4, GSK3A, SEC24B

Column: 41588_2022_1148_MOESM4_ESM.xlsx-Table_S9-Unnamed_2
Caption: We aggregated exome or whole genome sequencing (WGS) data of 35,**1**  Supplementary Tables S1–S19
Genes (391): RAB11FIP4, PLXNC1, PIM3, RUSC2, SNAP91, LARP1, PRKCG, IRF2BPL, BRD2, CAPRIN1, HCN1, YTHDF1, FXYD5, PTPRF, MED12L, TSC1, GRIN3A, MYO6, GAPVD1, PBX1, BZW1, NKTR, TPP2, ADNP2, FOXP1, DIP2C, SLC6A1, HDLBP, CACNA1E, DLG5, TGFB2, SLC12A5, RNF145, PRPF40B, MMP24, KIAA1958, TSC2, HNRNPD, MYH10, BCL11A, SPTBN1, HS6ST3, MYCBP2, KDM6B, CKAP5, TAOK1, RBM4, FBN2, MICAL3, EHBP1, MMP14, FAXC, PRKG1, RANBP2, UBB, DEAF1, ARHGEF18, PACS1, CUL3, TLK2, SPRY2, TSPOAP1, GRM7, KLHL9, KMT2A, KAT2B, NR3C2, CHD8, PHF20, KCNQ3, ITCH, TBR1, PPP2R5D, IREB2, APC, LIMK1, SHANK3, GRIN2B, ONECUT2, CSNK1E, DSCAM, ITSN1, SCN2A, GABRA1, UBN2, HMCN2, DSCAML1, NUP85, RBBP5, TCF4, KIAA1549, ANK2, KMT5B, FAF2, WAC, EIF4ENIF1, TOPBP1, ERBIN, DOP1A, PHC1, PAXIP1, MACF1, MTMR3, BRAF, PPP2R1A, GIGYF1, FOXG1, CASC3, PPME1, FUBP3, DLG4, RBPJ, UBR1, CDK19, NPAS2, SH3GLB1, VPS54, HNRNPL, LRP12, TENM4, SEC24B, RABEP1, HMGCR, CSNK2B, MBD5, SETBP1, EP300, DHX40, PAPOLG, MYH9, FBN1, MRTFB, CORO1C, KIF3A, CASKIN1, DNAJC6, STXBP1, EIF3G, PPM1G, NOP56, RBL2, TAF4, ECPAS, REV3L, GRIN2D, SIPA1L2, ZNF71, BRSK2, PACSIN1, HNRNPUL2, CHD5, HIP1, TCF7L2, PHF21A, SMARCC1, MYT1L, BMPR1B, SRCAP, TAF5, LONP1, NAA15, DYNC1LI1, PDCD6IP, SHANK2, GARS1, HIVEP1, CNOT3, PTPN6, DNAJC14, QSER1, LRP2, JPH3, HIF1A, TMEM132D, PCLO, AUTS2, TCERG1, ANP32A, N4BP1, KIF1B, EBF3, RERE, HSPA4, GPCPD1, SOS2, AHCYL1, SCN1A, HMBOX1, RALGAPB, TNPO3, FAM169A, TGM1, ATP13A3, CELF4, ARHGAP31, HSP90AB1, GRIN2A, SUFU, SMARCC2, KCNQ2, TPK1, KLHL36, ASTN1, ZFHX3, ZNF423, CSMD1, FLT1, PLEKHA5, NEMF, DEF6, DHX9, EPHA4, GRIN1, CAMTA2, PCDH7, NAV3, ARID1B, CSNK1G3, MIMS1, MARK2, PHF3, DBN1, KPNA3, NFE2L1, CTNNB1, NAA25, CSNK1D, MAP3K9, PFN2, MEIS2, SATB2, DNMT3A, ZNF292, LTN1, NFE2L3, MED13, PHIP, EBAG9, FRMD4B, UPF1, CBL, HNRNPA1, SPTBN4, SHISA6, KCNB1, TRAPPC8, PDZD8, KDM5B, XPO5, TPX2, ATF7IP, CASZ1, SMC3, PNISR, MAML1, LMTK3, ANK3, ANKRD11, ASXL3, SESTD1, ZNF362, CYLD, COL6A1, ARHGAP5, CIC, WDFY3, PLXNA1, TTYH1, MED13L, NFATC2, EHMT1, CDH7, TAF6, MYH14, RIF1, RDX, CBX8, TBC1D10B, PHLDB1, STXBP5L, SKI, CLSTN1, GRIA2, GABBR2, ATL1, SRPRA, SYNGAP1, CSDE1, RAI1, NF1, VPS35, TEX10, PTPN4, DDX46, SEPTIN11, ATF7, AP3D1, KBTBD2, SEC61A1, PRKAR1B, TET1, CHD2, DYNC1H1, CCNK, PPM1E, NRXN1, RNF17, ZBTB45, RAB30, APLP2, HECTD1, CACNA1D, PDS5A, MEF2C, CEP170, LEMD3, PRPF4, CNNM2, KMT2C, BRD1, TNRC6B, NAV2, NSD1, DDX1, PCDH10, TRIP12, SRGAP3, SLC30A1, SLX4, CTCF, RNF144A, ATRNL1, UBR2, ATAD5, CAMTA1, SP1, PTPRS, ADNP, ASH1L, PSMD12, SMAD6, INTS6, COL4A1, SCAI, RANBP3, RORB, TBL1XR1, PTEN, RUSC1, ERC2, PAX5, SETD5, TCF20, ZNF407, POGZ, DDX4, CCDC40, NUDCD2, GSS, EIF3L, RELN, SCAF1, GSK3A, GOLGA3, KIRREL3, TMC4, DYRK1A, SEL1L, OSBP, OPA1, NDST1, DMWD, GLG1, PARP6, HMGCL, ZBTB1, WDR7, KAT7, SYNCRIP, LRP10, TOP2B, FHIP2A, SYMPK, TNFAIP3, RFX3, AGO3, STT3B, ZFPM2, GLS, SCN8A, ZCCHC14

Column: 41588_2022_1148_MOESM4_ESM.xlsx-Table_S9-Unnamed_3
Caption: We aggregated exome or whole genome sequencing (WGS) data of 35,**1**  Supplementary Tables S1–S19
Genes (390): RORB, PCLO, CTNNB1, PTPRF, SCAI, CLSTN1, OPA1, PHF21A, GAPVD1, TSC1, NRXN1, TEX10, BMPR1B, ATF7, FAXC, EBAG9, SESTD1, ATAD5, FXYD5, EHMT1, STT3B, PPM1E, DDX46, CSMD1, DSCAM, RAB11FIP4, LRP2, AGO3, DEF6, SETD5, GSK3A, SHANK3, HECTD1, CACNA1E, DLG5, RBM4, CBX8, PAXIP1, EPHA4, TGFB2, TBL1XR1, KDM5B, SMARCC2, RNF17, GRIN2B, ZNF362, CSNK1G3, ANP32A, NR3C2, MYH10, SCAF1, SEL1L, CDH7, CAPRIN1, LONP1, TAF5, HNRNPA1, GRIN2A, SUFU, GOLGA3, CASKIN1, SRPRA, UPF1, TAF4, KMT2A, MEF2C, SIPA1L2, CASC3, ZNF423, SLC30A1, KMT5B, PDS5A, VPS35, ZNF292, RERE, ONECUT2, MAP3K9, SCN1A, MTMR3, SMC3, PTEN, ADNP2, KIF3A, SHISA6, FAM169A, HSP90AB1, KMT2C, DHX40, ASXL3, MMP24, TAOK1, TSC2, ZCCHC14, PHF20, MICAL3, HSPA4, TPK1, REV3L, HMGCR, HIF1A, UBN2, ASTN1, HMGCL, TRAPPC8, OSBP, PPME1, ANKRD11, RALGAPB, SKI, KLHL9, TRIP12, GRIN1, LTN1, TAF6, MYH14, FOXG1, COL4A1, SNAP91, TET1, TLK2, NAA25, MEIS2, NOP56, AP3D1, NSD1, PLXNA1, FOXP1, SMARCC1, NKTR, DBN1, GABRA1, GPCPD1, TNPO3, CIC, SEC61A1, PACSIN1, EHBP1, PPP2R5D, FBN2, IRF2BPL, CORO1C, CACNA1D, HMBOX1, ZNF71, MAML1, RBL2, UBR1, LARP1, PHC1, KCNQ2, CSNK1E, RAI1, NFATC2, ATF7IP, HDLBP, FBN1, ZFHX3, CDK19, APLP2, FLT1, NF1, INTS6, PAX5, TNRC6B, IREB2, DNMT3A, RBPJ, HNRNPUL2, NAV3, CNOT3, NAV2, BRD1, KPNA3, ATRNL1, MRTFB, PPP2R1A, TCF4, TGM1, DEAF1, KBTBD2, FUBP3, KDM6B, SYNCRIP, LMTK3, PDZD8, SH3GLB1, LIMK1, MBD5, GRIN2D, DYNC1H1, NUDCD2, CKAP5, CSNK1D, PDCD6IP, HNRNPD, GABBR2, STXBP1, COL6A1, LRP12, ANK3, MYO6, SATB2, CNNM2, DNAJC14, TNFAIP3, SYNGAP1, KAT7, DDX1, PCDH7, CELF4, SEC24B, RABEP1, CHD2, WAC, N4BP1, TENM4, KIRREL3, PHIP, ARID1B, RBBP5, HMCN2, NAA15, SLC6A1, KIF1B, TMC4, CAMTA2, MMP14, CSDE1, WDFY3, JPH3, KCNQ3, RIF1, AUTS2, TTYH1, SPRY2, EP300, CCNK, SYMPK, ERBIN, BRAF, DSCAML1, GSS, YTHDF1, ATP13A3, PLXNC1, NFE2L3, PTPN4, PARP6, PCDH10, SP1, TBR1, BRSK2, KLHL36, DYNC1LI1, MYH9, CEP170, LEMD3, PHLDB1, RDX, RAB30, TCF20, FRMD4B, ASH1L, MIMS1, DYRK1A, PBX1, GRIA2, PHF3, SETBP1, HIVEP1, PPM1G, RNF145, GIGYF1, UBB, DNAJC6, CBL, MACF1, KIAA1549, PRKAR1B, ERC2, SMAD6, RELN, MED13L, KIAA1958, WDR7, MED13, TPP2, ECPAS, APC, EBF3, ARHGAP5, CCDC40, TMEM132D, MYCBP2, EIF3G, XPO5, UBR2, RUSC1, TPX2, PRPF4, PTPRS, PRPF40B, SPTBN1, BRD2, PSMD12, PLEKHA5, SEPTIN11, ZNF407, ARHGAP31, RANBP2, BZW1, PNISR, DMWD, RANBP3, ITCH, CYLD, MYT1L, CAMTA1, FHIP2A, KCNB1, RNF144A, ARHGEF18, STXBP5L, DLG4, ANK2, SHANK2, CUL3, TCF7L2, CHD8, RFX3, GRIN3A, NEMF, HNRNPL, PTPN6, NUP85, PACS1, PAPOLG, RUSC2, CHD5, TOPBP1, PIM3, DHX9, TOP2B, EIF3L, AHCYL1, MARK2, DOP1A, NFE2L1, SLC12A5, BCL11A, ADNP, ZBTB45, TCERG1, GRM7, SCN2A, GLG1, CTCF, PRKG1, CASZ1, QSER1, CSNK2B, NDST1, ZFPM2, SOS2, PFN2, PRKCG, EIF4ENIF1, SPTBN4, TSPOAP1, KAT2B, TBC1D10B, DDX4, ATL1, POGZ, VPS54, MED12L, FAF2, DIP2C, SRGAP3, SLX4, ITSN1, NPAS2, HCN1, LRP10, ZBTB1, SRCAP, HS6ST3, SCN8A, GLS, HIP1
